Paper: PMC12081856
Source: Rummagene, which extracts columns of genes from supplementary tables. Genes are given as human symbols even where the study used another organism, and not in the table's order.

Column: 41420_2025_2522_MOESM6_ESM.xlsx-Sheet_1-Table_S4_Complete_Gene_List_of_the_MEblack_Gene_Module_and_the_DUB_Family
Genes (109): YOD1, USP40, USP13, ATXN7L3, USP29, USP3, USP17L21, OTULIN, USP17L18, USP44, USP17L22, OTULINL, USP17L2, USP48, USP6, USP17L7, USP51, JOSD1, USP42, USP17L19, MINDY2, USP26, USP17L15, EIF3F, USP45, ATXN3, USP38, OTUD1, COPS5, USP2, USP46, JOSD2, USP50, UCHL5, STAMBPL1, USP5, USP1, USP17L17, USP17L4, USP37, SPATA2, USP34, USP17L1, USP17L13, USP18, ENY2, BABAM1, OTUD5, ZC3H12A, USP4, OTUB1, SHMT2, USP20, USP15, OTUD4, USP31, ATXN3L, VCPIP1, DEPDC1B, USP24, USP17L8, USP11, USP32, USP19, USP8, STAMBP, USP35, USP25, USP28, USP14, MINDY1, OTUB2, USP17L20, ZRANB1, UCHL3, USP33, USP49, USP10, SENP8, UCHL1, PRKN, OTUD6B, USP16, USP22, OTUD7A, RNF2, OTUD6A, CDK1, USP17L12, TNFAIP3, USP17L11, CYLD, USP17L24, USP36, USP47, USP21, USP17L5, DESI1, ABRAXAS2, PSMD14, OTUD3, USP9X, USP7, USP27X, USP9Y, USP30, USP17L3, BABAM2, OTUD7B

Column: 41420_2025_2522_MOESM6_ESM.xlsx-Sheet_1-Unnamed_2
Genes (120): DDX60L, NLRC5, BTN3A3, TAPBPL, ETV7, PSMB9, SDSL, S100A16, TLR3, IDO1, SAMD9L, DTX3L, LGALS3BP, NMI, HFE, USP18, HESX1, HSH2D, IFI6, PARP14, HLA-B, TMT1B, PATL2, TRIP6, GBP1, TRIM22, HLA-C, PHKG1, NUGGC, DDX60, DBX2, SP140L, PSME1, GSDMD, HLA-G, BATF2, TAS1R1, TAP1, PIPOX, SYPL1, ISG15, MX2, FAM111A, LMO2, CASP1, OAS3, TWSG1, SUCLG2, UBQLNL, ITGA6, RSAD2, PSMB8, OSBPL3, GSTK1, SP100, APOBEC3G, TRIM14, IL18BP, CROT, AGTRAP, BST2, CMPK2, DPY19L1, IRF1, RAB29, HERC5, RTP4, STAT1, CARD16, LIPC, HLA-A, GBP3, PPP1CB, GBP6, GJD3, TRIM21, BCO1, CD274, ATL3, PLSCR1, OAS1, IFI35, IFI44, TRIM6, TRIM5, ZC3HAV1, PSORS1C1, EPSTI1, APOBEC3D, LAP3, RASEF, TMEM71, CXCL11, OASL, SAMD9, APOBEC3F, DNAJC22, OAS2, UBE2L6, IFIT3, MTHFS, HELZ2, STAP1, SOCS1, RIGI, APOL1, B2M, PARP12, MAP1LC3C, CXCL10, SP110, TMCO4, TRIM34, ZBP1, IFI44L, PARP9, BTN3A2, IFIH1, APOL6, ERAP1

Column: 41420_2025_2522_MOESM7_ESM.xlsx-Sheet_1-Table_S5_List_of_Predicted_Transcription_Factors_for_USP18_from_Five_Databases
Genes (328): NKX6-2, CEBPB, HOXA2, PITX1, ISX, THAP1, TCF3, MZF1, SOX10, OLIG2, DMRTA2, LHX6, RHOXF1, KLF1, E2F6, NEUROG2, HIC2, SREBF2, HLF, LHX9, TEAD2, NRL, ERG, TLX2, NKX6-1, TEAD3, ZBTB7C, KLF4, NFIX, TBX5, POU3F1, TBX2, POU3F3, MYB, ZNF384, ZBED4, SOX18, SOX8, ATOH7, ZNF770, MGA, OLIG3, NFYC, DLX6, HMBOX1, HOXB2, CEBPD, SPIB, HOXB13, MEF2D, ETV5, FOS, FOXG1, DBP, ZNF784, VAX1, HOXB6, ERF, HOXB3, VEZF1, GCM1, SNAI1, PITX2, USF2, SMAD2, EMX2, MYOD1, VAX2, POU5F1B, SOX15, TFAP4, EVX1, HNF4A, TFAP2E, SPI1, SOX9, HNF4G, SP1, ZNF281, GSX2, CLOCK, SRY, BARHL2, PRRX1, MSX2, IRF7, HINFP, USF1, EVX2, EN1, FOXA2, SHOX, FOXA1, KLF7, KLF15, TCFL5, KLF14, ISL2, HOXA6, FOXC2, TFEB, TCF21, FOXL1, FOXC1, LMX1A, HOXC4, NEUROD1, RAX2, BCL11A, RAX, FOXO3, GSC2, INSM1, DLX1, NR2C1, AR, NR2F1, LBX2, IRF2, LHX5, KLF2, NKX2-8, DRGX, GSX1, TBX15, MAFF, NHLH1, ETV7, POU3F4, RORB, VENTX, HOXA1, HOXB1, KLF5, FOXB1, TEF, ETV1, IRF6, FOXP1, POU5F1, LBX1, FLI1, SREBF1, SP4, EOMES, TEAD1, FIGLA, HOXA3, E2F1, SNAI2, ZFP57, PHOX2B, EN2, FOXP2, SP3, CEBPE, BSX, FOXK1, BARX1, GBX2, FEV, HOXA9, KLF12, UNCX, SP9, FOXO4, ZBTB14, MEF2A, TCF4, TCF12, KLF11, LMX1B, IRF1, POU6F2, KLF6, CEBPA, GATA2, ZNF417, NFKB1, NR2F2, DMRT3, MEOX1, VDR, PRRX2, SOX2, VSX1, NFATC4, FOXA3, ZNF524, POU3F2, MSANTD3, HOXB7, KLF16, POU2F1, IRF3, OTX2, ZNF354C, ASCL1, TBX6, FOXK2, DLX5, NFYB, KLF3, IKZF2, MEOX2, HOXD4, FOXD2, IRF8, NOTO, FOXP3, ETV2, NEUROD2, CTCFL, FOSL2, HOXB5, SATB1, RELB, FEZF2, CREB1, KLF10, NKX6-3, ZNF652, ZNF317, FOXD1, BARHL1, POU6F1, GBX1, SNAI3, NR1I3, STAT3, RFX7, TBR1, ZEB1, NKX2-4, TBX18, GATA3, IKZF1, RUNX2, HOXD13, ZNF135, TBX3, YY2, LHX1, NFATC2, MYC, HOXB8, HOXD3, NFIC, FOXO6, TWIST1, ZBTB26, LHX2, ZBED2, TEAD4, FOXS1, HOXC8, PITX3, MSGN1, NKX3-2, ELK4, PDX1, NKX2-3, ETS2, ZNF341, SOX13, NR2C2, TFDP1, TFAP2B, TBX4, THRB, OTX1, ZNF257, MNX1, MEIS1, MAFK, EMX1, HOXD8, NR4A2, ETV4, ARNT, MAX, EBF1, FOXI1, HOXB4, NKX2-5, BARX2, PAX4, GATA5, HOXA5, ZSCAN21, BHLHA15, HOXA7, TFAP2A, ETS1, ELK1, ARGFX, ZNF692, TFAP2C, FOXP4, SP2, MXI1, HESX1, E2F4, ZBTB12, GCM2, NFATC3, RFX5, TBX1, TFE3, MSX1, ALX3, ZNF549, NFYA, MIXL1, HAND2, YY1, RUNX3, FOXJ2, RORC, VSX2, STAT1, NKX3-1, ESX1, PGR, MEF2B, TAL1, GSC, HOXA4

Column: 41420_2025_2522_MOESM7_ESM.xlsx-Sheet_1-Unnamed_1
Genes (71): RELB, RFX1, ZBTB17, NKRF, KMT2A, MBD1, DEK, ZNF692, CBX3, ZNF707, XRN2, ZNF394, INSM2, ZNF76, TCOF1, STAG1, DPF2, KDM4A, ZNF341, SIN3A, KLF11, SPI1, ZNF600, ZNF362, TRIM28, OSR2, IRF1, ZNF682, ZFP2, POLR2A, BRD4, ZEB2, NELFE, AFF1, INTS3, ATF2, ZFP69B, TFAP2C, CTCF, MED1, ZNF687, PHIP, CHD8, TASOR, ZXDB, NELFA, ZNF143, MYC, ZNF366, H2AZ1, FOXA1, ZBTB8A, CREB1, TAF1, GTF2F1, ZNF382, ZFX, ZNF22, EZH1, MRTFB, SIX2, CTBP1, SMC1A, SMARCA4, ETS2, ZNF287, CEBPB, YY1, SP3, PRDM1, NR2F1

Column: 41420_2025_2522_MOESM7_ESM.xlsx-Sheet_1-Unnamed_2
Genes (532): PCBP2, GRHL2, ZHX2, KDM6A, AGO2, HIRA, IKZF2, JUND, IRF2, ZNF644, GABPB1, MEIS1, DRAP1, FOXO1, HDAC1, MAFK, KLF9, EED, CEBPG, GTF3C2, NFKBIA, BATF3, IKZF5, ETV2, E2F7, MYOD1, JMJD6, MYRF, IRF4, ATF3, WDR5, SMAD4, PGR, KLF11, MYC, H2AZ1, OGG1, NELFE, LMO1, MYOG, ETV5, RBFOX2, ZNF770, ETS1, GLIS1, NFYB, CAT, GATAD2B, SUZ12, NFE2L2, ESRRA, CDK2, ZNF384, FOXN3, NFIL3, SRSF1, TCF21, BRD4, ZNF792, ZNF35, HMGN3, BRD2, NFIC, RBM14, TARDBP, MTA3, LYL1, TSC22D4, EGR2, ZNF554, ZNF48, KDM4A, IKZF3, MAF, BATF, SOX8, GTF2F1, NR2C2, BMAL1, ZFP36, FANCD2, BCL11A, SCRT1, SRC, MAFG, ATF7, CBX2, GATA3, MED26, MNT, NIPBL, ZSCAN9, RBPJ, NCAPH2, FLI1, HOMEZ, GRHL3, MAZ, FOSL2, TAF1, ZFP1, PAX5, GATAD2A, SETX, SUPT16H, ZBTB2, NFYA, ONECUT2, HEY1, TCF7L1, ZEB1, PHF6, ZFP64, ASCL1, PRDM14, GATA2, PBX1, RELB, MITF, ASCL2, RFX1, CTBP1, RBBP4, UPF1, SOX17, KDM6B, CDKN1B, USF1, NCOR2, EZH2, PAX3, TFDP1, TP63, ZKSCAN8, USF2, MEF2A, NFATC1, PTBP1, CBX8, SRSF4, SMAD3, TBX21, ERF, ARRB1, HIF3A, CBFB, SMAD1, ZNF205, NFATC3, METTL3, KDM4C, HNRNPK, FOXK1, NCOA1, ATF2, PBX2, STAT1, PRDM11, PADI2, MEF2B, HMG20B, STAT2, SLC30A9, ARID2, SOX4, BRD3, CEBPB, CUL4A, ZMYM3, HDAC3, PBX3, ZSCAN22, AGO1, ZNF18, BCL11B, SP2, ELF3, TAL1, BCL3, HSF1, HNRNPL, ASH2L, RUNX3, CEBPD, RUNX2, ARID1A, NR3C1, RAG2, PRDM1, THRB, KLF6, HMGXB4, SREBF2, GABPA, PMEPA1, RB1, E2F4, FOXP1, GATA6, SMARCC1, NFKB2, NONO, TCF12, MXI1, INTS11, HCFC1, RNF2, TBL1XR1, KMT2C, ZNF639, INTS12, LDB1, CCNT2, LMNB1, HIC1, ELK3, ZNF597, MLLT1, VDR, PHOX2B, TOP1, SNAI2, SRSF3, ZNF324, CENPA, TCF4, KAT8, BICRA, ZNF316, ZNF143, HNRNPLL, ETV6, YY1, THAP11, CCAR2, BRPF3, SMAD5, ZBTB17, RELA, MBL2, EGR3, KMT2A, AR, STAT4, KLF16, ZSCAN16, POU5F1, HMG20A, SP5, VEZF1, SPI1, NFIA, ATF1, E2F1, FOSL1, AMH, DMAP1, HBP1, MYB, SUMO1, ZNF652, LARP7, ME3, YAP1, KAT7, PPARG, ZNF654, SAP130, HOXC5, MYCN, ZBTB14, RUNX1, PHF8, NOTCH1, MXD3, INTS13, SMC3, GATA4, XRCC4, ATF4, HEXIM1, KMT2B, GFI1, SSRP1, OTX2, ZNF317, ZBTB40, STAT5A, SREBF1, SETD1A, ZIC2, TFAP4, PRDM10, PRDM9, TP53BP1, MYOCD, SFPQ, BRD9, SMARCA2, TFE3, RCOR2, TRPS1, NRF1, HMGB1, DTL, SUMO2, ZGPAT, MEIS2, EN1, STAG1, SRSF7, KDM1A, FOXA1, FOXO3, SUPT5H, RXRA, RBM25, KLF10, SP140, CDK8, HIF1A, CREM, TRIM28, ZBTB16, ZBTB26, EGR1, SMARCB1, NR2F1, XRCC5, HNRNPUL1, LEF1, MLX, CRTC2, NCOR1, RBM22, IVNS1ABP, ZNF614, KDM2B, CDK9, BCL6, RERE, FOSB, TP53, HNF1A, SRF, TRIM22, BRCA1, IKZF1, STAT5B, CDK7, EHMT2, HDGFL3, MAX, UBTF, GATA1, PRMT1, ZKSCAN1, ZNF84, CXXC1, TRIM24, TAF15, ETV4, ESR1, CHD8, GATAD1, CXXC4, EP400, ESCO2, BCHE, CBX1, ZC3H8, TBP, CHD1, IRF9, HDAC2, SETDB1, ERG, L3MBTL4, OLIG2, RBM39, AFF1, RBBP5, MCM7, SMAD2, HOXB13, SIX2, U2AF1, STAT3, ZFX, CTCF, MIXL1, BMI1, CHD7, ZNF394, RUNX1T1, PKNOX1, MEN1, MIER3, FUS, MBD4, TEAD1, FEZF1, CSHL1, PAX2, ESR2, ZBTB33, L3MBTL2, PRPF4, INTS3, ZNF83, KLF5, DPF2, ETV1, ZNF395, LEO1, CTCFL, ZNF362, FOXA2, GTF3C5, SIN3A, HDGFL2, ZBTB20, NELFA, FOS, ZNF22, CCND2, SOX13, ZSCAN5A, CRY1, E2F6, NEUROG2, FOXM1, ELL2, BHLHE40, TFAP2C, KDM5B, SOX5, FOXK2, ZBTB7A, REST, CLOCK, HNF4G, PIAS1, SSU72, PSIP1, ZBTB48, JUN, MBD1, NR2F6, ZNF511, APP, ILF3, SP1, TEAD4, RBM34, PTEN, CREBBP, EP300, NR2F2, POU2F2, NFYC, ARID3A, RARA, SIN3B, ME1, REL, FOXA3, OSR2, ZNF335, IRF1, ZNF341, PDX1, ZNF580, CEBPA, XBP1, STAG2, MAFF, RBAK, HNF4A, EBF1, NUP98, ERCC3, PCBP1, HLF, SMARCA4, ZBTB25, SS18, EMSY, SAP30, RING1, ATRX, LMNA, PHF5A, NFKB1, ZNF263, SIRT6, WT1, ERCC6, CREB1, MLXIP, AFF4, ELF1, SMC1A, KLF4, RORC, ZNF582, FIP1L1, TFAP2A, MXD4, RCOR1, NKX2-1, BRD7, E2F8, ARID4B, TLE3, JARID2, NFE2, JUNB, HOXA9, SOX2, ARID1B, SKI, NANOG, MYBL2, CNOT3, TCF3, KDM3A, APOBEC3B, RAD21, RXRB, AHR, ZIC5

Column: 41420_2025_2522_MOESM7_ESM.xlsx-Sheet_1-Unnamed_3
Genes (463): HOXA9, SETDB1, ZFX, MYBL2, SRC, ZBTB7B, ZNF711, LEF1, KLF4, STAT6, MAX, TBX5, SREBF1, SIN3A, AR, CAMTA2, GMEB2, SP2, ONECUT1, GATA6, PRAME, POU5F1, E2F3, RUNX2, FOXI1, TP63, SMAD4, SMARCA4, CDX2, E2F1, CREB1, USF2, ARHGEF7, PRDM1, HDAC6, FOXP3, E2F7, BRCA1, ORC1, THAP1, IRF8, SNAI1, HLF, MBD3, CDK7, ETV7, MTF1, NR3C1, NKX3-1, BRD4, CREBBP, CHD1, PPARG, EZH1, LMNB1, HOXA1, AEBP2, SMAD2, ZBTB7A, PLAG1, NR1I2, TRIM24, ATF5, NR5A2, INSM1, KLF15, SUMO2, E2F4, MYH11, MED12, NFATC4, TFAP4, MECP2, ARNT, TCF7L2, MAF, PTEN, BCL6, HNF4A, THRA, ETV4, GTF2B, PRKDC, HLTF, IRF7, SMARCC1, ATF1, PBX3, SMAD1, RFX1, NEUROD1, KLF11, OVOL1, MZF1, CASP8AP2, HOXA4, YY1, FOXP1, IRF3, FOXC1, HIVEP1, BACH1, TP53, STAT5A, STAG1, RXRA, TEAD4, KAT2B, PTF1A, HNF1A, ZBTB17, TWIST1, KLF8, ELF1, FOXP2, XBP1, ESR1, JMJD6, STAT4, TFCP2, IRF1, MYF6, SP1, AIRE, ZBTB14, ZBTB33, SMAD3, GTF3A, ZFP42, ARRB1, PITX2, MED1, MYOG, GATA1, MXI1, STAT3, SIRT6, GATA5, POU2AF1, ICE1, SOX2, GUCY2D, NKX2-1, ATF2, POU6F1, REST, PPARD, NRIP1, ELK3, SMC1A, MYB, ICE2, KLF1, IRF2, ZBED6, GTF2I, GATA2, SOAT1, ERMAP, HSF1, BARX2, FOXA2, EWSR1, LIN9, FOS, IKZF1, NKX2-2, HDAC2, PURA, EP300, RUNX3, SREBF2, TEAD3, WT1, PAX5, RUNX1, ZNF219, POLR3A, TEF, RBPJ, GABPA, GTF2A1, TFDP1, SP3, NR2F2, NFAT5, BHLHE40, KDM1A, TBP, TEAD1, HOXD8, ZBTB18, KLF9, TTF2, RNF2, FLI1, ZBTB4, CEBPZ, HDAC1, PDX1, CDK9, SMC3, BARHL1, MAFG, NSD2, SOX17, TCF3, STAT5B, ETV1, SRF, HEY2, MAZ, BHLHE41, CLOCK, HESX1, VSX2, MNX1, BRD7, MITF, NFYA, KLF5, HIC1, ZNF274, HDAC3, EGR1, NKX2-5, POU2F1, LHX2, MYEF2, HES1, PPARA, GLI2, TAL1, ZIC1, DUX4, RCOR1, NFATC2, EED, EGR4, GFI1B, TFAP2A, TCF12, FOXF2, FOXA1, RORA, MYC, TFAP2D, BRD3, NR2F1, CTF1, CUX1, RBCK1, BATF, ZNF384, PML, GCM1, DDIT3, CEBPG, ZNF143, TBX21, HAND1, CTCF, IRF9, FOXJ2, POU1F1, FOSL2, HNF4G, RFX3, RB1, KLF6, EOMES, EZH2, UBP1, SP4, BRD2, SNAI2, KAT5, HOXD1, ELK1, BTAF1, TBL1XR1, HOXA13, CRX, MRE11, CEBPD, HMGA1, CDK8, STAT1, E2F8, STAT2, NIPBL, HSF2, MYOD1, ZNF92, RFX2, ZKSCAN1, NFIL3, NFKB1, TBL1X, FOXK1, DLX3, CEBPB, BCOR, TBX3, SPI1, CTCFL, GLYR1, CBX4, MEF2C, CENPA, NHLH1, KMT2A, RAC3, NFATC1, ETS2, RARB, RARA, VEZF1, ZNF76, BMI1, TOP1, ESR2, NFIC, CNOT3, SPIB, ZC3H8, EGR2, LYL1, RBL2, TAF3, BACH2, ZNF263, RELA, TGIF1, RORC, ELK4, NFE2, MAFA, ELF3, CBFB, IRF4, TCF4, ASCL2, GATA4, TLX1, TAF1, DDX5, SUPT20H, PAX6, NR2C2, PHF8, NPAT, THAP11, GRHL2, PGR, RARG, KLF3, MAFB, RAD21, FOXH1, ELSPBP1, OGT, TEAD2, E2F2, UBTF, FOXD1, TP73, HMX1, HOXA6, ZNF589, TRIM63, ELL2, TFAP2C, CIITA, BRF1, MEF2A, TBX2, ARNT2, ARID3A, ASCL1, FOSL1, ZNF148, KDM5B, TRIM28, NCOR1, GTF3C2, ESRRA, ZEB1, NOTCH1, FOXG1, JUN, GRHL3, FOXM1, KDM4A, MAFF, DEAF1, E2F6, POLR2A, EPOP, SOX10, KDM5A, NR2E3, BPTF, THRB, BCL11A, JUND, NR1D1, NCOR2, SIX5, PCGF2, CBX1, DMRT1, NRF1, NFE2L2, GTF2IRD1, EPAS1, MBD2, ZNF217, ZNF280D, COL11A2, ATF3, USF1, MAFK, EBF1, VDR, HOXC6, PIAS1, OTX2, ERG, MEF2D, MEIS1, ETS1, PAX8, FOXO3, IRF5, CBX3, EHF, LMO2, HIVEP2, RXRB, SUZ12, RFX5, BCL3, CTBP2, NR2F6, MTA3, IL6, NANOG, DBP, RXRG, PPARGC1A, RREB1, CCNT2, NFYC, HCFC1, PBX1, REPIN1, GATA3, CEBPA, RUNX1T1, HIF1A, NFYB, BDP1

Column: 41420_2025_2522_MOESM7_ESM.xlsx-Sheet_1-Unnamed_4
Genes (109): AIRE, GATA1, HOXD10, STAT4, RUNX1, POU2F1, SMAD4, SP3, NFKB1, ARNT, POU3F2, NFYB, CREM, SRY, CUX1, STAT1, EBF1, VSX2, NFE2L1, PPARA, GATA2, RARG, NFIC, EDF1, NFATC4, MAZ, ELK1, ARID5B, ESR1, NF1, MZF1, REPIN1, RORA, POU2F2, WT1, ONECUT2, SPDYE12, EP300, AHR, TMF1, PBX1, FOXN2, E2F1, STAT5A, MYOD1, INSM1, GCFC2, JUN, ESR2, NFATC1, HSF1, PAX6, SP1, TBP, DBP, TCF3, FOS, LEF1, SF1, POU6F1, CEBPA, TEAD2, RFX1, RARB, PAX5, USF1, E2F5, FOXI1, VDR, NFATC3, RELA, POU5F1, FOXA2, TAL1, IRF3, FOXR2, USF2, PDX1, RARA, KLF13, FOXO3, FOSL1, HNF4A, ETS2, FOXP3, AR, IRF7, TP53, TFAP2A, CEBPD, NR3C1, ZEB1, FOXJ2, GTF2B, GATA3, HNF1A, HNF1B, PAX2, YY1, RXRA, CDX2, IRF2, DPF1, NFATC2, HLF, ETV4, SMAD3, HOXD9, GCM1
